Paper: PMC8416280
Gene lists read by software from the paper's tables and supplementary files (Rummagene). Names were converted to human gene symbols, whatever the organism studied; row order is not kept.

Column: fcell-09-607782.nxml--Genes
Caption: and the correlation between clinical traits and module connectivity was analyzed? (Figure 3D and **Table 1**)  Hub genesUTP6RPL23RPL19EIF4A3FTSJ3BRCA1RPL27AATFMRM1ZNHIT3
Genes (10): AATF, BRCA1, EIF4A3, FTSJ3, MRM1, RPL19, RPL23, RPL27, UTP6, ZNHIT3
